Source: Rummagene, which extracts columns of genes from supplementary tables. Genes are given as human symbols even where the study used another organism, and not in the table's order.

Genes (10): MT-ATP6, MT-ATP8, MT-CO1, MT-CO2, MT-CO3, MT-ND3, MT-ND4, MT-ND4L, MT-ND5, MT-ND6
Column: TMDN_1_1174087.nxml--Gene_region

Paper: PMC7799604
